Paper: PMC4726092 (part 13 of 13)
Gene lists read by software from the paper's tables and supplementary files (Rummagene). Names were converted to human gene symbols, whatever the organism studied; row order is not kept.

Column: srep19429-s3.xls-pathway-tchol-Unnamed_8
Caption: Supplementary dataset 2
Genes (53): APOA2, PPP1CB, CETP, CAV1, PRKACB, NCAN, LDLR, DCN, LIPC, MTTP, APOA1, P4HB, VCAN, CLPS, HEXA, APOC3, LPA, APOB, APOE, PLTP, PPP1CA, ABCA1, AMN, IDUA, ABCG1, ARSB, CSPG4, LDLRAP1, SDC1, LIPE, BMP1, BCAN, ABCG8, CUBN, ABHD5, HSPG2, APOA5, ALB, ABCG5, PPP1CC, HYAL1, LCAT, SAR1B, SCARB1, APOC2, FABP4, HEXB, A2M, PNLIP, MGLL, PRKACG, PNLIPRP2, LPL

Column: srep19429-s3.xls-pathways-hdl-Unnamed_8
Caption: Supplementary dataset 2
Genes (178): MED13L, FABP4, APOA5, DGKD, YAP1, DGKA, BMP1, HDAC3, PLPP1, AKR1B1, NCOR1, TEAD1, MED16, MGLL, HMGCS1, NFYB, CAV1, ABCG1, MED10, ABCB4, ALDH7A1, TIAM2, CPT2, A2M, PLPP3, ABCG8, TEAD4, PPP1CA, MED11, DGKB, ABCA1, CCNC, LIPF, ACADM, AMN, MBOAT2, NFYA, TXNRD1, MED29, PLIN2, SAR1B, PPARA, PPARGC1A, APOC3, LIPE, TEAD3, ABHD5, GPAT4, CLPS, ALDH3A2, APOE, NPAS2, ANGPTL4, PLTP, TGS1, APOA1, TKFC, ALDH1B1, AGPAT2, GK2, WWTR1, GPAM, SCARB1, ALDH9A1, ABCG5, APOB, SMARCD3, MED31, FABP1, HSPG2, TRIB3, ESRRA, NR1D1, CEL, TBL1XR1, ME1, DGAT2, GLYCTK, FDFT1, AGPAT3, LDLRAP1, ANKRD1, DGKZ, MED6, MED27, SREBF2, PRKACB, ACSL1, CLOCK, MED7, SULT2A1, PNLIPRP2, RORA, UGT1A9, ACOX1, AGPAT1, MED18, P4HB, MED1, BMAL1, ALAS1, HMGCR, DGAT1, CDK19, PNLIPRP1, CREBBP, PNLIP, DGKI, MBOAT1, APOC2, LDLR, MED4, GLIPR1, LPL, LPA, AGPAT4, CETP, MED9, PNPLA3, SDC1, CCN2, PPP1CB, MED15, AGT, PRKACG, CPT1A, DGKE, MED19, SLC27A1, LCAT, MED23, FADS1, LIPC, NCOA6, LIPG, NCOA1, TNFRSF21, APOA2, CYP1A1, DGKH, PPP1CC, DGKG, CUBN, EP300, CYP4A11, MED8, MED30, CYP7A1, TEAD2, AKR1A1, NCOA2, MED22, MED24, LCLAT1, NRF1, AGK, RXRA, G0S2, ALB, MED20, PPARGC1B, MED26, MTTP, HMGCS2, NCOA3, GPAT2, ALDH2, CD36, CDK8, MED17, GRHL1, SREBF1, PPARG, PLPP2, DGKQ, FHL2, MED21, MED25

Column: srep19429-s3.xls-pathways-ldl-Unnamed_8
Caption: Supplementary dataset 2
Genes (55): HEXA, APOE, APOA1, APOA2, PLA2G4A, CHRNB3, CHRNA1, MAPK14, LPL, CHRNB2, PTPN6, FGR, SAR1B, CHRNA6, CHRNA5, CHRNA2, MTTP, CHRNB4, PPP2R5C, IDUA, PPP2CB, SDC1, CHRNA4, APOA5, CHRNA7, PECAM1, CHRNA3, PPP2R5A, PPP2R1B, P4HB, LIPC, CHRNA9, PPP2CA, LRP8, HSPG2, LDLR, CSPG4, PPP2R5B, CHRND, BCAN, NCAN, APOC3, APOC2, CHRNG, PPP2R1A, PPP2R5E, LDLRAP1, PPP2R5D, DCN, ARSB, CHRNE, APOB, HEXB, VCAN, HYAL1

Column: srep19429-s3.xls-pathways-tg-Unnamed_8
Caption: Supplementary dataset 2
Genes (102): PCK2, ABCG1, SDC1, PCK1, LDLRAP1, EHHADH, OLR1, PPARA, ACSL6, CLPS, BMP1, ACAA1, PRKACG, RXRG, FABP3, APOA5, LCAT, SLC27A1, ACSL1, SCP2, PPP1CA, APOB, UCP1, CD36, CPT2, APOA1, ADIPOQ, FABP2, FADS2, ACOX1, PNLIPRP2, FABP4, FABP1, ACADM, CYP4A22, ACADL, APOC3, ABCG8, P4HB, MGLL, CAV1, LDLR, A2M, CUBN, APOC2, ABCA1, ILK, LIPE, CYP7A1, PNLIP, SORBS1, RXRA, LPA, ACSL5, SCD, CPT1A, SAR1B, SCARB1, ME1, CYP4A11, SCD5, CYP27A1, LPL, MMP1, PLTP, GK2, PPP1CC, AQP7, CETP, FABP6, DBI, FABP5, CPT1C, CYP8B1, PRKACB, HSPG2, AMN, CPT1B, RXRB, ACOX2, ABHD5, SLC27A6, PPARG, PPP1CB, LIPC, APOA2, SLC27A4, NR1H3, PPARD, UBC, ACOX3, FABP7, PDPK1, SLC27A5, MTTP, ACSL3, ANGPTL4, SLC27A2, HMGCS2, APOE, ALB, ABCG5
